Paper: PMC7528262
Source: Rummagene, which extracts columns of genes from supplementary tables. Genes are given as human symbols even where the study used another organism, and not in the table's order.

Column: 12864_2020_7097_MOESM5_ESM.xlsx-Table_S1-Unnamed_7
Caption: We integrated both LUMPY and CNVnator to call CNVs for 73 animals of **1**  Additional file 5: Table S1 Information of the CNVR in the ten cattle breeds. Table S2. Information of the CNV cluster in the cattle genome of the ten cattle breeds. Table S3. Information of the genes with their exon overlapped with CNVRs. Table S4. Information of the genes overlapped with high frequency (> = 50%) CNV segments. Table S5. F-statistics comparison result between Bos Taurus and Bos indicus based on CNV segments (top 1%). Table S6. Genome data information for the CNV detection
Genes (1832): DCBLD2, CCN4, HHAT, MPP4, BICD1, COG7, MXI1, CLPB, ZNF438, SLC25A24, CA6, SPIDR, PIGK, GYG1, TIAM1, SGK1, ARMC2, ZPBP, SLC71A1, THEMIS, RUNDC1, MTR, SIDT1, ITSN1, EARS2, DOCK7, SYT1, FSTL5, FGD5, CPA6, FBXL2, FAM20C, IGSF10, PHACTR3, KIAA1958, TSPAN8, ATG7, HHLA1, WDFY4, RNLS, IDE, XPR1, CACNA2D3, CFAP20DC, SETBP1, ARHGAP10, EPB41L4A, PCSK5, ASTN1, JAKMIP3, PBX1, NDST3, ST8SIA2, B4GALNT2, SAMD4A, UEVLD, DNM2, STXBP6, RAP1GAP2, NOX4, FSHR, ZNF385D, TMEM108, ZFAT, PALD1, CALU, ANKH, SERPINB10, TRIM6, HORMAD2, FARP2, FRY, SEMA3E, RAPGEF2, NPTXR, CYTH1, DCC, SLC35F6, SLC44A1, ATP6V1H, QRSL1, VTI1A, RERG, ADAM9, PTPRZ1, PARPBP, XYLT1, VOPP1, DPYSL5, SYT2, SNX9, ZSWIM5, SLC15A5, PRPF18, CCDC42, CNTN6, CSMD2, STAP1, IRAG2, KCTD8, DNLZ, OTULINL, RAD51B, FMN2, MYO7A, PTPRK, FER1L6, CDH9, POLG2, TLN2, LRIG3, ROR2, IKBKE, SORCS2, ZFYVE28, ARID4A, SASH1, BUD13, SPTB, SMG6, HEG1, NDST4, PIK3C2G, RAP1A, CCDC170, SYT9, STX17, CDH18, UPP1, ARHGEF7, CNOT9, TBC1D22A, GRM4, CA10, KLHL32, PLPP4, PROKR1, KCNMA1, OPRM1, DLC1, CWF19L2, SLCO6A1, RNGTT, PPP1R14C, RBM19, TRAPPC9, FANK1, INPP5A, GNA14, ANTXR2, SPP1, CCNB1IP1, ATG10, TUFT1, SMAGP, FAM124A, PBX4, TUSC3, ADAT2, KATNIP, CWF19L1, MYRFL, DPY19L2, GRM1, SKIC3, LYPD6B, SENP7, CDR2, SLC35F3, OTUD7A, PTGR1, F13A1, SLIT3, COL26A1, LMTK2, PML, ALOX5AP, BMPER, EZH1, CCDC102B, PELI1, OXCT1, ESR1, GPR137C, GMDS, IQGAP2, PSD3, ADARB2, ANTXR1, DNAI3, LRRIQ1, ARHGAP44, THSD7B, GRIA4, GPHN, AGBL1, DDX47, ST8SIA1, OPALIN, UPP2, DENND5B, HECW2, SNX29, EPHB2, COBLL1, MYPN, CAST, COX20, VPS13B, GPR107, KCNH5, ANKRD13C, ARID1B, CD6, SNTB1, CCDC141, TARP, GLIPR1L1, DDR2, OSBPL3, CDC14B, DEUP1, SMYD3, HK2, EEA1, FHIP2A, SLC38A4, COP1, VWC2L, DNAH3, LHFPL3, MYH11, TULP4, FHOD1, PLSCR1, ELP4, EVC2, GLRA3, WBP1L, DGKB, CA13, GPR26, KIF13B, ARSK, AP3B1, ALDH1B1, GRIN3A, ZCCHC7, ETFDH, TTC39B, CDC42, AMOTL1, TM2D3, MTHFD1L, EDIL3, PTCH1, RUFY1, GPC5, MCOLN2, PIK3C3, AFG2A, FGL1, CDK5RAP2, GLO1, RGS17, HS3ST2, ADAMTS9, ST3GAL3, ABL1, NUDCD1, SPINK5, FOXP1, CLMP, SNX16, PPP2R2B, GRIN2B, ADAMTSL3, CTDSPL2, UBTD2, CEP162, MCTP1, MRAP2, ARHGEF10, BASP1, STIM1, MDGA1, PLEKHS1, PKHD1, SDK1, NMT2, ZEB1, PDE6B, SPART, AQP9, KCNK2, ATPAF1, FBXL13, RNF138, ARFGEF3, NBEAL1, EEIG2, PHKB, TMEM232, ADAMTS12, JKAMP, NFYB, TBL1XR1, PPP1R9A, PROM1, HERC2, EFR3A, RASSF5, DCHS2, DOCK10, FYB1, DOCK8, TRIO, WDR25, DTHD1, MSH3, SGPP2, PRSS38, TMC1, ARHGEF10L, TRIM29, AGGF1, SLCO5A1, LAP3, ESR2, SH3PXD2B, LTF, FAM185A, PPP2R2C, FRMD5, TTLL8, CMSS1, FRMD4B, CNGB3, SRGAP1, SACK1B, RASL12, CLSTN2, FSTL4, NETO2, IPCEF1, RHOT1, ZIM3, C1GALT1, LRRK2, MICU3, ADAMTSL1, SUGCT, GNAT3, ITGA9, LRP11, UBQLN1, LUZP2, GRIK1, QTMAN, MAPRE2, RSRC1, COQ8A, OTOGL, ZFHX3, GSTO1, CFH, ZFPM2, EML6, PASK, NXPE2, PPARGC1B, GASK1B, IGFBP7, WSCD2, EPB41L2, TDRD3, PPM1L, ARHGEF4, GNAQ, PRR16, SCN1A, SPESP1, NLN, SCUBE1, ARAP2, AK5, ATP2C1, COL28A1, PLEKHA6, TMEM132C, GRXCR1, ANKRD31, LDLRAD3, ADGRA2, SPAG17, NCKAP5, DOCK1, ACOT11, KIR3DS1, PRKCA, IREB2, FREM1, PPP1R12B, DTNB, DNAJC6, ATP8A2, ADAMTS20, FMO1, NEGR1, KCNH1, NYNRIN, PLA2G2F, TCHHL1, FBXO22, PRKAG2, PKP4, CPPED1, SLC23A2, ARHGAP5, RAB17, TARBP1, MCFD2, TRERF1, ACAD9, LIMD1, CFAP70, PPARGC1A, DPP6, QSER1, DENR, VWC2, MSANTD3, CPSF4, LGR4, SWAP70, RGS7, KIAA1549L, UBOX5, ITPRID1, PAPSS1, PRDM5, TREM2, ANKRD45, NPAS2, IFT80, CSMD3, IMPG1, MAN1A1, PIGL, USP53, NCAPG, ZNF704, GALNT3, KCTD20, RBMS3, NPHP4, STK33, AP4S1, SND1, HAT1, TFPI, MCUB, ELF1, RIN3, NRXN2, DNM1L, POLR2D, NRXN1, ITFG1, PTH2R, AGPAT5, MIB1, OSBPL10, SCN2A, ARID3B, GRIA1, CRADD, MROH7, ABHD12, AHCYL2, NPAS3, GAB2, ADAMTS2, PARG, ACCS, GRIN2A, NUP98, FAM135B, FER, AZIN1, GCFC2, HAO1, EYA1, SYT14, ELOVL5, EML5, PIK3R3, PRICKLE1, MS4A7, VWA3A, OLFM3, ABR, IGF1R, CNTN1, SYT16, RORA, AXDND1, IGF2BP2, FHIP1A, IYD, RTKN2, FGF9, NALCN, PRCP, MFSD11, NYAP2, TCP11, TRPC4, LRRC27, ADAM7, KIAA0825, MTUS2, GABRG2, HMCN1, MYOF, ADCY10, ZAP70, SLC30A7, SERPINB5, CADM2, KCNIP4, NHSL1, ITPR1, DPYSL3, PIK3CB, FGF12, BMPR1A, MANBA, HSPD1, HIPK2, SART3, PPP1R16B, SOX6, TPMT, GCH1, NCAPG2, EPB41L5, CHD9, CCDC171, CYFIP1, SLC20A2, UBR3, CUL4A, TTLL5, NTRK2, TSHZ2, ATP7B, DPY19L1, UNC5D, MX1, RNASEH2B, CLIC5, CHMP3, OCA2, FGGY, ST7, PLAA, DOCK2, RPTOR, PTGFR, METTL24, FAM168B, TMEM237, PARM1, MYOM1, BACH2, THSD7A, MAP2K1, BPIFB3, KLHL20, ADGRG7, HDAC7, DPP10, PDGFD, PINX1, BCAS1, SLC6A17, ICA1, STX3, SLC16A4, FBLN1, DNAL1, MEIS1, WDFY3, PLA2G2A, DENND1B, PLCE1, CCT6A, PTPRO, ITGAV, GRAMD2B, SLC8A3, ATPSCKMT, MACROD2, BIVM, TM7SF3, ADGRB3, LMO7, CDKAL1, C11orf65, SLC12A3, DNAH8, SPATA6L, ADAMTS18, NCALD, GABBR2, DAPK1, LARP4, MYO1B, IMMP1L, SP4, HYAL4, SLC9B1, EZH2, CRTC1, DDC, STRN3, CAPZA2, NDUFAF2, DPYD, MCM6, DEPDC1B, NCMAP, AP3S2, ACOX3, PDE1C, CD2AP, NOL4, ADCK1, ENOPH1, CAMK2D, EIF4E, VWA8, PTPRG, CTNND2, CRYBG3, ERP44, DACH1, F2RL1, CAVIN4, VPS13C, FYN, ARHGEF19, TRAT1, FRMD3, M1AP, PLPPR5, ME2, LRRC7, CDH20, SLC9A9, CLDN14, CSE1L, CRY1, ASIC2, ARHGAP42, LRP1B, FSTL1, NSD1, GRM5, LAMA3, CD38, ALCAM, BORCS8, STK39, ENTPD4, VGLL3, DIP2B, ATM, CDKL2, GALNTL6, VSTM1, SRRM4, HTR2A, KCNQ3, DIAPH3, PCLO, BRINP3, MOXD1, SCN10A, SORBS1, IMMP2L, GABRA5, PSMF1, STAT4, CHSY3, DSG1, WDR64, FAXC, ZDHHC21, CNTNAP5, GALNT8, CLEC9A, WDPCP, UQCC1, MAST4, PPARA, ASNS, CNST, RAB3C, CYYR1, MEI4, MINDY3, FAM221A, TMEM255B, RGS18, KIR3DL2, LHFPL6, ELAVL2, KLHL33, AOX1, SLC2A9, UMAD1, PGR, DLG2, TMTC2, XPO5, LRMDA, C1QTNF7, IL33R, KIR3DL1, NR1I2, OIT3, ABCC5, THADA, COMMD1, NAV2, GAP43, TNRC6C, TRHDE, DNAH9, PPP2R5C, ASNSD1, SPTLC3, RNASEL, ITM2C, THSD4, KCNJ6, APLF, CDH4, SLC16A9, PLPPR4, RDX, PLPP1, KANK1, KANSL1L, DOCK9, CHST11, ZNF423, STIM2, HDAC9, ANAPC1, MLLT3, INO80, PHTF1, SMG8, TMEM156, ZRANB3, ELMO1, GRPEL1, KCNT2, AMTN, PTPN21, MAP7, POC5, ARHGAP24, GABRB2, CEP128, NUP160, ENKUR, GALNT15, FAM3B, GFRAL, GLUD1, SPATS1, RASGRF1, NUCB2, FGD6, LIMCH1, SLC44A5, HMBOX1, SYCP2L, NEIL3, MBTD1, RXRG, EPHB1, ATP10D, ABCB5, GRHL2, MROH9, LRRK1, POLQ, COL6A5, CERS6, VPS50, LY86, BST1, SNRK, DCT, ESRRB, ACYP2, RAD50, SHANK2, PRKAB2, GBA1, SGMS1, SNX31, PAK5, TDRD7, CEP85L, COL11A1, NMUR2, SIPA1L1, SERP2, CPNE4, SNX30, CENPE, AFF4, ZNF10, UBE3D, MRPL42, PIWIL4, ENOX1, ACBD6, ABCA12, NRXN3, CPQ, FOCAD, DLGAP1, TINAG, ASXL3, USH2A, ATP8B4, PIGN, MYBPC1, MGLL, MVB12B, GBP2, VCL, ATP9A, ANKEF1, RPA2, TDRD10, DPP8, C7, CACNA1C, MMP16, CELF4, PARD3B, NCEH1, LAMA1, GALNT18, PPM1E, GLB1L3, FBXW8, UMODL1, MROH2B, ONECUT2, ARFGAP3, TMEM266, ANO4, RNF111, CALCRL, NLRP8, KLHL14, PIWIL1, SP8, PDE4D, PRAME, GHR, EGFLAM, PRPF4, EXOC3L4, PREX2, PDE3A, SHCBP1, SFMBT2, TP63, NBAS, ARID2, RIPOR3, PHF20, CORIN, OTULIN, SLC12A2, CAMKMT, SECISBP2L, MED17, SCAP, ZMYM5, ERG, GPATCH2, MTSS1, ADAM18, ZFYVE26, PPM1H, GYPB, COLEC12, SCAF11, XIRP2, MME, LAMB3, HMGA2, PLBD1, EVI5, SGPL1, IL20RA, AGAP1, RASGEF1C, EML1, CYLD, NECTIN3, CCDC85A, ABLIM3, ACAP2, TBC1D5, CNTN3, PLCH1, TTC21B, CHN2, EBPL, MGAT5, RNF175, POLN, DMP1, TFEC, VAV2, CDC14A, PAK1, RAP1GDS1, NCOA1, FRMPD1, FRYL, MB21D2, ZNF180, ANO10, SARDH, RAPGEF5, BMPR1B, ASTN2, PARD3, PSMD1, SBF2, ADAM32, TENM2, ABCB4, SORCS1, TENM4, TRIM42, MBP, SEC63, GRM6, GREB1, NTRK3, CHST9, RPS15A, IL1RAP, FNIP1, WDFY2, KLHL29, DSCAML1, SUGT1, TXLNB, EVC, METAP1, PACSIN2, HERC1, SLX4IP, ERBB4, RETREG1, THRB, RIMS1, CTTNBP2, KIFAP3, LIPA, CDH7, RALYL, GALNT13, KCNH8, PLA2G1B, HIGD1A, ADAMTS19, PAFAH1B1, PAXIP1, ITFG2, MACF1, PCDH15, BMPR2, GYPA, BCAR3, MEGF11, RBFOX3, CYB5R4, SANBR, LRBA, GPR155, LRRC1, COL5A2, DGKI, ZNF189, MAML3, CCSER1, FARP1, DNAH6, KIR2DS1, TTLL7, TDRD1, ABTB3, PLCB4, UROC1, SPMAP2L, LY75, GPR39, HNMT, IL1R1, DGKE, NFKB1, CADPS2, DDX10, SAMSN1, OPCML, MYCBP2, RELN, OSBPL8, TAF3, PKIG, IER3IP1, TECRL, RHOBTB2, KIF16B, CCDC91, DYSF, CSRNP3, PDGFC, BANK1, FANCC, NAF1, PDE5A, SHOC1, ASH1L, BCHE, CD96, RC3H2, USP25, PIEZO2, SV2B, TEAD1, ACACB, TTC13, NEK10, ZNF345, OSBPL1A, FRA10AC1, COL14A1, CCDC148, KIAA0753, DNAJC12, CYSLTR2, SH3BGRL2, NRIP3, ARHGEF33, BTBD9, SNAP47, LPP, AKAP6, UBE2E3, MON2, ERICH2, SLC71A2, MSH2, INPP4B, TPD52L1, ABLIM2, PCSK6, ARL5A, LEKR1, BTG4, AKAP7, IQSEC3, NPEPPS, CLDN10, CNTN5, GRAMD1B, ATP11A, SENP6, CEP164, LOXHD1, PSD2, EFNA5, OVCH2, CACNA2D1, METTL15, RAB27A, WWOX, PDE1A, NRCAM, RYR3, MAPK4, DHX32, NEK11, SMC3, RFX3, CPAMD8, LRP12, ADCYAP1R1, CCL28, KCNB2, DRC8, TLL2, PDIA5, GLRB, NAA35, GPC6, ADGRF1, CSMD1, BRD1, PKP2, FAM237A, CLMN, ATP6V1A, CNTN4, LYRM4, PLSCR5, DPP4, EIF2AK1, CCDC146, EPHA6, MEF2A, CPM, PRKG1, SOX5, LMNB1, RPH3AL, HAUS6, DISP1, ITLN2, RFX8, CFAP77, UST, TMPRSS15, MAP2K5, SH2D4A, MEAK7, ERLIN2, GRM3, SPTBN1, MIPOL1, NIN, CDK5RAP1, MYH10, HCRTR2, EMC2, STXBP3, SPON1, KLHL1, TSPAN2, LMBRD2, PLD5, TUB, MCC, GPCPD1, AGTPBP1, AFG1L, TWIST2, CCL3, ITGA6, PCSK1, PRKN, SYNE3, SCFD2, EPHA5, CALR3, SYBU, PTPRN2, CHCHD6, CRTAC1, SLC26A7, SLC4A4, DNAJC13, TRPM6, TMEM132B, CHEK2, TAFA2, NR2C1, SCUBE2, CTNNA3, PYROXD2, GPM6A, NALF1, TRMT13, DGKD, IARS2, CRB1, PRKD1, TBC1D32, ZFP28, AKAP10, CHD1, TTL, TRPM7, RNF38, PKN2, SUSD5, MPC1, NSF, SLC17A8, SLC17A3, KLF13, ADAM12, DOCK4, MAN1C1, MYLK4, RNF180, MKLN1, MYOCD, BCKDHB, SLC9A8, RBFOX1, VWA3B, CAMK1D, ENTREP2, RNF121, MAP2, GALNT11, ARL13B, ARHGEF38, PTPRE, PHLDB2, PTPN4, SAA4, KCNS1, STAM2, KIAA1217, FLVCR2, GRID1, USP43, STRN, IL7, EPS15L1, PCCA, TRIM34, GFOD1, NBEA, CCDC18, OTOG, NIM1K, ADAMTS17, CFAP54, TMEM132D, ADGRV1, CERS4, KITLG, SLC24A2, SEMA3A, SLC2A13, KMT2C, CRISP2, CAPSL, LEPR, DTNA, CCDC50, OR3A1, STK4, SQSTM1, ARHGAP20, DPP3, APP, TERT, LRGUK, GABRB3, MLPH, OSBPL9, CLN6, USO1, HECW1, FLNB, GPR158, ITGB6, SLC25A21, SPATA21, SP140L, SF3B1, GPR161, BMAL2, SLCO3A1, COL8A1, SYCP1, OAT, NRG4, RIOX2, PCBP3, LHX6, MACC1, LPAR1, PELI2, PLEKHA5, SYNPR, CUBN, TBC1D19, EXOC6, NLRP2, IL34, ADAM23, CDCA7L, CZIB, MLIP, CCDC180, TCF4, DHX35, ARHGEF28, ARHGEF3, GTF2H3, RIMBP2, BMS1, RIC1, ODF2L, UNC79, CLCA4, ATP10B, CDH12, PPP4R1, ZNF268, SNTG1, CNTNAP4, PACRGL, CREB5, GRIK2, ZRANB1, TNNI3K, KCNU1, PEAK1, UBE2E2, SLC22A9, RHOA, PLCB1, MAGI3, QDPR, EGFR, NTNG1, SLMAP, SLC22A11, HS3ST5, TRIT1, PCCB, PDLIM1, WDR19, HSD17B11, CHN1, ULK4, PADI2, NELL2, DCAF13, PEX26, KDM7A, NXN, RBM47, CRPPA, CBL, UGT8, APMAP, DISC1, INVS, ABCG2, GUCY1A2, SLC35F1, NAALAD2, SYNDIG1, FRMD4A, ECHDC2, UGGT2, ELAPOR2, SDAD1, PDZRN4, FRMD6, ABCD3, MECOM, TBC1D4, JADE1, ZNF557, ARNT2, WDR26, PTPRQ, TMX4, GALNT5, SLC39A8, ACVR1C, ORC5, KIRREL3, EFCAB11, RARB, PLPPR1, VPS8, OS9, ZC2HC1A, FBXL17, INPP5F, ACOXL, NCAM2, DYRK1A, TASP1, CHAT, FIG4, JPH1, HEATR5A, PTPRM, RALGAPA2, COL4A3, PRRC1, ANK3, EXD1, TMEM117, LRFN5, MPC2, SH3RF1, BAZ2B, PEPD, RUNX2, JAKMIP2, DAAM2, TNIP3, MGAT4C, WWC1, PID1, MYO7B, BMP5, DPF3, SBSPON, EFHB, ERO1B, PKHD1L1, TAS2R39, SEMA5A, TMCC3, CBLIF, ZFYVE9, LDB2, UTRN, SCFD1, CYB5B, ADAMTS16, FMN1, USP8, CYFIP2, DEPTOR, DOCK3, GLMN, RASGRF2, SAMD12, VSTM4, ACTR2, AFAP1, NRG3, ITGA3, NR6A1, CNOT2, B3GAT2, CFAP91, ERCC6L2, STPG2, SNAP23, HS6ST3, LMX1A, PPFIBP1, PLEKHM1, ABCA13, CCDC93, CDH13, PHTF2, CDK14, RGS2, ERC2, CPS1, DOK5, SPOCK1, PIK3R4, KCNMB2, GSTCD, SLC30A5, GPR176, A1CF, TRPC6, SV2C, ASB4, NOSIP, SH3GL2, VWA5B1, MYL4, DDX31, ARMC9, DAB1, CROCC2, CACHD1, PPFIA2, SUCLA2, SPATA6, PHACTR2, KHDRBS2, COBL, NUBPL, CDK19, PDE10A, COL27A1, ADCY2, CDC42SE2, CHL1, FILIP1, KHDC3L, LNX1, OR51I2, LCLAT1, ANLN, MYO5B, TPRG1, KCNK13, PTPRB, MCCC2, SUCLG2, FAF1, RAVER2, GBP5, TES, TBC1D15, GBE1, STXBP5L, ACBD3, FAM162A, TAX1BP1, KSR2, HBP1, TASOR, UBR2, SLC39A10, CD84, CUX1, DCTN6, ARFIP1, LAMA2, UCK2, NEK1, USP47, THAP4, ARHGAP18, UGT1A6, FMNL2, RAP2A, NAALADL2, SLC10A7, OR6K3, PRPF6, FXN, RCAN3, TRAPPC11, ITGAL, DYNC2I1, MYO16, FOXP2, NME7, EBF1, ZHX3, TXNDC16, CFAP161, VMP1, TTPA, SPAST, PRKCB, GNG12, ICE2, SEL1L2, RASSF8, TENM3, MYO10, SESTD1, KLHL23, KCTD16, AAK1, DTX4, SORCS3, CD4, NCOA2, WWP1, TBC1D31, PRSS35, LRP2, KCNAB1, VAV3, CNNM2, PLCL2, LPL, CNBD1, ERAP2, CCDC178, METTL9, ANXA3, RGS20, ABI1, GRIP1, SCARB2, PTN, GYS2, CAMK4, CALN1, ATG2B, OLA1, SYNPO2, AFF3, DZIP1, GALNT2, TG, PPP3CA, RPS6KA2, BBS9, SGCD, NEDD9, RNF182, PLD1, CENPC, MUSK, BTBD10, DNAH5, DCDC2, GSTM1, KCND2, PALLD, APBB2, YTHDC1, COPS4, ACP6, MGAM, CDK15, PALM2AKAP2, RASA2, ATP2B1, TULP3, DTNBP1, SCNN1B, FRG1, COX16, SI, RYR2, NEK5, OXR1, ARFGEF1, ATE1, PCTP, FNDC3B, FAT3, PEBP4, CATSPERG, WFDC1, LUZP1, CACNA1E, PSMD14, LSAMP, MICU1, ITPR2, MAML2, SAFB, STAB2, JAKMIP1, XKR4, TNFAIP2, IPO8, GRM7, ZNF114, CTNNA1, FYB2, PPP1CB, ETFA, DNMBP, ADK, FBLN2, NUDCD3, HHIPL2, BIRC6, FBLN5, GALNT16, NAV3, TSEN15, ROBO1, UGT3A2, KDSR, IFT74, AHCTF1, MAPK10, GCK, PPP2R2A, GLP2R, ANO3, FBXO15, PLCXD3, TMEM163, TMEM167B, MTPN, ERCC6, SPATA17, ALPK1, SDCCAG8, SH3D19, FBP2, EXOC4, PHACTR1, TET1, SKAP2, LRRC58, PRRX1, GABRG3, FAM184A, PREP, CDYL2, APC, NRAP, TNFAIP8, FAM171B, PDE11A, SLC24A3, PTPRD, UGT2A1, MERTK, ALMS1, HERC6, ANKRD6, TEK, AOAH, DERA, UNC13C, CFAP263, ANGPT1, PDZD2, PAG1, DAD1, SNX24, NOS1AP, PATJ, BRIP1, ANO5, SLIT2, ADGRA3, C6, B3GALNT2, SORBS2, STXBP4, NIPBL, TBX18, CRYBG1, ACSL3, SRPK2, ZNF197, DIP2A, PHLPP1, CHRDL2, OTOA, GPD2, DPH6, OSBPL6, TMEM120B, EXT1, ATRNL1, CYB5A, CFAP58, PTK2, DNAH10, ZMAT4, GPR37, TRIM55, VPS41, TRAPPC8, CACNG2, CPED1, RALGPS2, CTNNA2, SLC4A5, PPHLN1, CENPP, DNAJC18, MAPKAP1, GRID2, ZMPSTE24, PPP1R1C, ENDOD1, ARB2A, MBNL2, CLHC1, EPHA3, MYO3B, HOMER1, ZNF385B, HOMER2, CSGALNACT1, BRAF, GOLGA5, CNKSR3, NLGN1, COLEC10, PAM16, ROPN1L, TAFA1, CCDC192, FBXO36, OVCH1, SCEL, CDC20B, ME1, BCL2, SKAP1, COL15A1, OLFM2, SCHIP1, MOSMO, DOK6, GABRB1, ZNF71, CEP83, ZNF112, HTR4, DDX46, PPP1R12A, EXOC6B, CNTLN, ERC1, USP30, AGL, AMN1

Column: 12864_2020_7097_MOESM5_ESM.xlsx-Table_S3-Unnamed_5
Genes (65): TARP, ECHDC3, ABI1, TBC1D19, CACNA2D1, KIR3DL1, CBLIF, KIR2DS1, GYPA, SI, GIMAP4, MED12L, DEFB1, KIR3DS1, CLDN10, CFH, ADAMTS2, PLA2G2A, CYP2E1, CBR1, DEFB4A, GIMAP7, ORM1, GPC5, TCHHL1, PROKR1, CD1B, CD99, SYCE1, EXOC3L4, PDE5A, ITLN2, TRIM11, RNF187, KIR3DL2, TNFAIP2, RUNDC1, CANX, RHOBTB2, CD1D, FGL1, ZNF879, SIRPB1, OBSCN, OTULINL, GRPEL1, DEPDC1B, TADA2B, USP6NL, P2RY14, ZFP2, CD163L1, GYPB, COL27A1, CD1A, BNIP3, SENP6, HNRNPH1, BTNL2, TRIM5, METTL15, SPINK5, AOX1, PRG3, TRIM17

Column: 12864_2020_7097_MOESM5_ESM.xlsx-Table_S4-Unnamed_5
Genes (8): GIMAP7, GIMAP4, GYPB, PLA2G2A, AOX1, KIR3DL2, PDE5A, EXOC3L4

Column: 12864_2020_7097_MOESM5_ESM.xlsx-Table_S5-Unnamed_6
Genes (50): PRKCA, BMPER, RDX, SLMAP, MGAT5, SGCD, EXD1, ARFGAP3, EPB41L4A, THADA, VPS8, LEKR1, EXT1, COL15A1, TASP1, CLDN14, DNAJC18, PDE1C, HMCN1, DACH1, EZH1, PPM1H, PKN2, CCDC178, MACC1, MPC1, IGF1R, MUSK, THAP4, ST7, KCNT2, MIPOL1, PSD2, VPS50, TMEM156, SPTB, STXBP6, FBXO36, HMGA2, SYT16, KCNIP4, PLCXD3, DTHD1, SLC39A10, FREM1, AKAP10, NCKAP5, SLC25A21, TRPC4, SOX5
